Paper: PMC11811187
Source: Rummagene, which extracts columns of genes from supplementary tables. Genes are given as human symbols even where the study used another organism, and not in the table's order.

Column: 41598_2025_Article_89050.nxml-Table_1-Number
Genes (6): BAG6, C6orf47, CLIC1, GPANK1, MSH5, PRB3
